Paper: PMC8599678
Source: Rummagene, which extracts columns of genes from supplementary tables. Genes are given as human symbols even where the study used another organism, and not in the table's order.

Column: 41598_2021_1850_MOESM7_ESM.xls-Supplementary_table3-Legend_KEGG_enrichment_analysis_results
Caption: mineral absorption. Detailed results of GO and KEGG analysis were shown in Supplementary Table S6–**S7**  Supplementary Table S7
Genes (394): A2ML1, ABCA4, ACADL, ACTL6B, ACTL8, ADAMTS19, ADD2, ADGRG2, ADH1B, ADIPOQ, ADRA1A, AFF2, AFP, AHSG, AICDA, AIRE, AKR1C2, ALAS2, ALDH1A2, ALK, ALOX15B, ALX4, AMER3, ANKRD33, ANKRD45, ANKRD55, ANO4, ANXA10, APLP1, AQP4, ARHGAP36, ASIC4, ASTN1, ATCAY, ATP12A, ATP2B2, ATP2B3, ATP6V0A4, BACH2, BEX1, BHLHA9, BHMT, BMPER, BTBD17, C1QL4, C1QTNF8, CA10, CABP7, CACNA1G, CACNA1I, CACNG7, CALB2, CALCA, CALCB, CALY, CAMK2B, CAPN14, CBLN1, CCER2, CCL19, CD22, CD300LG, CD36, CDH20, CDK5R2, CELF4, CER1, CFAP46, CHGA, CHGB, CHRNB2, CHST8, CHST9, CKM, CLDN19, CLEC17A, CLVS2, CNIH2, CNMD, CNNM1, CNTFR, CNTN1, COL25A1, COL2A1, COLEC10, CPA5, CPNE4, CPS1, CR2, CRABP1, CREG2, CSF3, CSRNP3, CUX2, CXCL5, CXCR5, CYP17A1, CYP1A1, CYP2C19, CYP4F8, DACH2, DCX, DEFA5, DIRAS1, DLGAP1, DLX1, DLX2, DLX5, DMRT1, DPYSL5, DRC7, DSC3, DSG1, EEF1A2, EFCAB8, ELMOD1, EN1, ENPP7, EPHA8, EPYC, ERBB4, ERICH3, ERVW-1, EYA2, FABP4, FAM153A, FAM177B, FBN3, FBXO27, FCER2, FCRL1, FER1L6, FEV, FGF5, FGF8, FLG, FMO2, FNDC5, FOLH1, FOXL2, FOXL2NB, FYB2, GABBR2, GABRP, GABRQ, GALNT13, GALNT16, GBP6, GCG, GDAP1L1, GLYATL2, GPR83, GTSF1, H1-5, H2BC9, H3C14, H3C3, H3C7, H3C8, HABP2, HBB, HBG2, HCN4, HMSD, HMX2, HORMAD1, HPCAL4, HPR, HPSE2, HRK, HSF5, HYAL4, IGDCC3, IGFBPL1, IGFN1, IGLON5, IGSF11, INA, INSM1, INSRR, IRGM, ITIH2, JPH3, JPH4, KCNB1, KCNB2, KCND2, KCNH3, KCNJ6, KCNN1, KCNQ2, KCNQ5, KCTD16, KCTD8, KIF19, KIF1A, KIRREL2, KLF14, KLHL14, KRABD1, KRT1, KRT7, LBP, LEP, LGALS7B, LHX2, LHX9, LIPC, LRP1B, LRP2, LRRC4C, LRRC63, LRTM2, MAEL, MAFA, MAP2, MAT1A, MEOX2, MFAP5, MGAT5B, MMP8, MRAP, MS4A1, MT1H, MT1M, MUCL1, MYBPC3, MYL3, MYT1L, NCAN, NECAB2, NELL1, NEUROD1, NEUROD2, NIBAN3, NKAIN4, NKX2-2, NKX6-3, NLGN1, NNAT, NPHS1, NPTX1, NR5A1, NRK, NRXN1, NTN3, NTS, NUDT11, OLFM1, OPRD1, OR2B6, ORM1, ORM2, P2RX2, PAEP, PAX4, PCDH19, PCDH9, PCDHA11, PCOLCE2, PCSK2, PDZD4, PEG10, PHF21B, PI16, PIWIL1, PLAAT5, PLCXD3, PLEKHG4B, PLIN1, PLIN4, PLPPR3, PNMA5, PNMA6A, POU3F1, POU3F2, POU3F3, PPM1E, PRAME, PRG4, PRH2, PROKR1, PRR18, PRSS33, PRSS56, PSCA, QRFPR, RBP3, RD3, RDH8, REG3A, RHBDL3, RIMS4, RNASE7, ROPN1, RORB, RPRM, RSPO2, S100A7, SCG3, SCN1A, SCN4A, SCRT1, SCT, SEMA3D, SERPINA9, SERPINB7, SEZ6, SHISA7, SIAH3, SIX3, SLC16A2, SLC16A7, SLC22A31, SLC26A4, SLC28A2, SLC30A3, SLC35F3, SLC38A8, SLC4A1, SLC6A11, SLC6A15, SLC6A17, SLC6A19, SLC7A14, SLC8A2, SLITRK2, SLITRK5, SNAP25, SNCA, SNCB, SNTG2, SPDYC, SPESP1, SPOCK3, SPRR2A, SPTBN4, SRRM4, SST, SSTR2, SSTR3, ST6GAL2, STAC2, SULT1E1, SVOP, SYN2, SYNPR, SYT10, SYT3, SYT4, SYT5, SYT6, TAGLN3, TCEAL5, TCL1A, TDRD1, TDRD12, TENM1, TEX101, THPO, THRSP, THSD7B, TKTL1, TLCD3B, TMEM132C, TMEM132E, TMEM151B, TMEM59L, TMPRSS11E, TNNT3, TRARG1, TRIM71, TRPA1, TUBB4A, UCHL1, UGT2B7, UNC13C, UNC79, UNC80, UPK1A, USH1G, USP26, UTS2B, VAX2, VEGFD, VENTX, VTCN1, VWA5B2, WNT3A, ZDHHC22, ZNF229, ZNF334, ZNF750, ZNF850

Column: 41598_2021_1850_MOESM9_ESM.xls-Sheet1-Legend_Prognostic_signature-related_module_by_WGCNA
Caption: The MElightcyan1 module contained a total of 43 genes, as shown in Supplementary Table **S9**  Supplementary Table S9
Genes (43): APLP1, ATP1A3, C1QL1, CA11, CAPRIN2, CARMIL2, CDK5R1, CELF3, CHGA, CHGB, CRLF1, CRMP1, CYP26B1, DDX11, EEF1A2, EYA2, FAM171B, FOXO6, GABRD, GDAP1, GKAP1, INSM1, ITGA8, MAPK8IP2, MEOX2, MMP24, OLFM1, PLCD4, PRAME, RTL5, SAMD11, SCT, SEPTIN3, SIX2, SYP, TMEM198, TMSB15A, TNFRSF19, TUBB2B, UCHL1, VGF, WASF1, WASF3

Column: 41598_2021_1850_MOESM4_ESM.xls-Supplementary_table4-Legend_DEGs_that_were_overlapped_between_the_4916_DEGs_and_399_age-related_genes
Caption: DEGs that were overlapped between the 4916 DEGs and 399 age-related genes (Supplementary Table **S4**)  Supplementary Table S4
Genes (119): ABCA4, ADAMTS19, ADGRG2, ALDH1A2, ALOX15B, ALX4, AMER3, ANKRD45, ANO4, BHMT, BMPER, BTBD17, CABP7, CACNA1G, CACNA1I, CACNG7, CAMK2B, CDH20, CDK5R2, CHRNB2, CNIH2, CNMD, CNNM1, CPS1, CYP17A1, CYP1A1, CYP2C19, DEFA5, DLGAP1, DLX1, EEF1A2, FAM177B, FGF5, FLG, FNDC5, FOLH1, FYB2, GABBR2, GABRQ, GALNT13, GDAP1L1, GTSF1, H3C14, HMSD, HPR, HSF5, HYAL4, IGFBPL1, IGLON5, INSM1, INSRR, IRGM, KCND2, KCNH3, KCNJ6, KCNN1, KCNQ2, KIF19, KIRREL2, KLF14, KLHL14, KRABD1, LHX2, LHX9, LRP1B, LRRC63, LRTM2, MGAT5B, MRAP, MYL3, NCAN, NELL1, NKAIN4, NNAT, NPHS1, NRK, NTN3, NTS, PAX4, PCDH19, PCDHA11, PEG10, PHF21B, PNMA6A, POU3F1, PPM1E, PRG4, PRR18, PSCA, QRFPR, RHBDL3, SCN1A, SCRT1, SCT, SHISA7, SIAH3, SLC16A2, SLC16A7, SLC26A4, SLC30A3, SLC35F3, SLC6A11, SLC6A17, SPESP1, SRRM4, ST6GAL2, SYT3, TDRD12, TEX101, THPO, THSD7B, TLCD3B, TMEM132C, TMEM132E, UGT2B7, UTS2B, VAX2, VWA5B2, ZNF334

Column: 41598_2021_1850_MOESM4_ESM.xls-Supplementary_table4-Unnamed_2
Caption: DEGs that were overlapped between the 4916 DEGs and 399 age-related genes (Supplementary Table **S4**)  Supplementary Table S4
Genes (275): A2ML1, ACADL, ACTL6B, ACTL8, ADD2, ADH1B, ADIPOQ, ADRA1A, AFF2, AFP, AHSG, AICDA, AIRE, AKR1C2, ALAS2, ALK, ANKRD33, ANKRD55, ANXA10, APLP1, AQP4, ARHGAP36, ASIC4, ASTN1, ATCAY, ATP12A, ATP2B2, ATP2B3, ATP6V0A4, BACH2, BEX1, BHLHA9, C1QL4, C1QTNF8, CA10, CALB2, CALCA, CALCB, CALY, CAPN14, CBLN1, CCER2, CCL19, CD22, CD300LG, CD36, CELF4, CER1, CFAP46, CHGA, CHGB, CHST8, CHST9, CKM, CLDN19, CLEC17A, CLVS2, CNTFR, CNTN1, COL25A1, COL2A1, COLEC10, CPA5, CPNE4, CR2, CRABP1, CREG2, CSF3, CSRNP3, CUX2, CXCL5, CXCR5, CYP4F8, DACH2, DCX, DIRAS1, DLX2, DLX5, DMRT1, DPYSL5, DRC7, DSC3, DSG1, EFCAB8, ELMOD1, EN1, ENPP7, EPHA8, EPYC, ERBB4, ERICH3, ERVW-1, EYA2, FABP4, FAM153A, FBN3, FBXO27, FCER2, FCRL1, FER1L6, FEV, FGF8, FMO2, FOXL2, FOXL2NB, GABRP, GALNT16, GBP6, GCG, GLYATL2, GPR83, H1-5, H2BC9, H3C3, H3C7, H3C8, HABP2, HBB, HBG2, HCN4, HMX2, HORMAD1, HPCAL4, HPSE2, HRK, IGDCC3, IGFN1, IGSF11, INA, ITIH2, JPH3, JPH4, KCNB1, KCNB2, KCNQ5, KCTD16, KCTD8, KIF1A, KRT1, KRT7, LBP, LEP, LGALS7B, LIPC, LRP2, LRRC4C, MAEL, MAFA, MAP2, MAT1A, MEOX2, MFAP5, MMP8, MS4A1, MT1H, MT1M, MUCL1, MYBPC3, MYT1L, NECAB2, NEUROD1, NEUROD2, NIBAN3, NKX2-2, NKX6-3, NLGN1, NPTX1, NR5A1, NRXN1, NUDT11, OLFM1, OPRD1, OR2B6, ORM1, ORM2, P2RX2, PAEP, PCDH9, PCOLCE2, PCSK2, PDZD4, PI16, PIWIL1, PLAAT5, PLCXD3, PLEKHG4B, PLIN1, PLIN4, PLPPR3, PNMA5, POU3F2, POU3F3, PRAME, PRH2, PROKR1, PRSS33, PRSS56, RBP3, RD3, RDH8, REG3A, RIMS4, RNASE7, ROPN1, RORB, RPRM, RSPO2, S100A7, SCG3, SCN4A, SEMA3D, SERPINA9, SERPINB7, SEZ6, SIX3, SLC22A31, SLC28A2, SLC38A8, SLC4A1, SLC6A15, SLC6A19, SLC7A14, SLC8A2, SLITRK2, SLITRK5, SNAP25, SNCA, SNCB, SNTG2, SPDYC, SPOCK3, SPRR2A, SPTBN4, SST, SSTR2, SSTR3, STAC2, SULT1E1, SVOP, SYN2, SYNPR, SYT10, SYT4, SYT5, SYT6, TAGLN3, TCEAL5, TCL1A, TDRD1, TENM1, THRSP, TKTL1, TMEM151B, TMEM59L, TMPRSS11E, TNNT3, TRARG1, TRIM71, TRPA1, TUBB4A, UCHL1, UNC13C, UNC79, UNC80, UPK1A, USH1G, USP26, VEGFD, VENTX, VTCN1, WNT3A, ZDHHC22, ZNF229, ZNF750, ZNF850
